Source: Rummagene, which extracts columns of genes from supplementary tables. Genes are given as human symbols even where the study used another organism, and not in the table's order.

Genes (5): GP2 GP6 CD36 GP5 GTPBP1
Column: bmjopen-15-4-s003.pdf-6-Unnamed_0; bmjopen-15-4-s003.pdf-6-Unnamed_1

Paper: PMC11966995
